Source: Rummagene, which extracts columns of genes from supplementary tables. Genes are given as human symbols even where the study used another organism, and not in the table's order.

Genes (11): MKNK1 MST1 NUAK1 PRKG1 PRKX ROCK1 ROCK2 RPS6KA1 RPS6KA2 RPS6KA3 STK10
Column: v1.xml-Table_1-Protein_kinase

Paper: PMC3810962
